Gene lists read by software from the paper's tables and supplementary files (Rummagene). Names were converted to human gene symbols, whatever the organism studied; row order is not kept.

Genes (500): TM4SF4, WDR35, BDKRB1, HSD17B4, MIA3, DEFB110, ZDHHC4, SHH, APOL1, TLE3, KRT31, ZNF850, TBC1D22A, ICE2, SCN5A, ADAT3, FRMD4B, MAPRE3, MS4A3, POU1F1, CELSR2, OR6P1, XPO1, ZBP1, PIK3R4, OR5AU1, NCR2, DNAH9, ETFRF1, TAF6L, SLC1A1, PSTPIP1, TSBP1, TGM1, AGAP9, CLCA1, KCNT1, PIEZO1, AK7, BMP4, MAPKBP1, PIK3R6, TP53I3, KDELR2, RNPC3, FAR2, KIFBP, LINGO3, CABS1, CCDC180, MUC2, RXFP2, ZNF554, ARAP1, TDRD12, SLIT2, MYRFL, PALD1, SLC26A9, CIAO2A, USP29, ATP6V1H, DNAH7, KAT5, NBPF14, RGS10, NUP88, NUDT16, TEAD2, AFM, VPS11, PGBDF, ADK, FCF1, CYP21A2, SETDB1, OPHN1, P3H3, ITGB4, GPN3, CAND1, ATXN3L, OR13J1, MBTPS1, ABCB1, C4orf50, RECQL5, DKK3, SMTNL1, NFATC4, NHS, DNAH5, GOLGA8M, CNOT12, MR1, MTCH1, PLEKHG7, FBRS, HOXD11, PIMREG, HMCN2, MYCBP2, PDZRN4, GNAS, C18orf63, IGSF10, MCM5, FAM120AOS, THOC3, ZUP1, TSC22D4, MTA2, TAF4B, NAALADL1, ADAD2, TRPM6, ANKRD30B, PLCXD1, STC1, FOXP1, ESRRA, LTA4H, CEP350, ZNF525, LRRC72, DPY19L4, REM2, OR8B8, SRGAP2C, IDE, PTPN23, RHBDD1, FUBP1, PROM1, MPG, ADCY6, RAD51C, CORIN, HNRNPA3, KY, ZBTB48, CLCN4, CPT1C, DGKB, MYO15B, PZP, ADAMTS15, GARIN5A, HIP1, APOB, DMPK, ITGA1, ANKAR, NEIL2, NBPF11, MTCH2, ARHGAP36, TRAPPC14, UGT3A2, WNK4, RPLP0, ZAN, MATN2, DOCK6, SLC16A9, UHMK1, NBEAL2, SEMA7A, KRT19, ANKS3, CLASP1, KIFC2, SIRT4, RAVER2, SNAPC3, ZNF598, RCN2, DMGDH, USP7, TENT4A, SH3KBP1, OTP, SLC29A1, SLC6A15, KIFC3, ANKRD13A, PDCD6IP, SYNE2, EHD1, TCAF2, ARHGAP35, CORO1B, RECQL, CRYBG3, VAV3, ATP2C2, MAGEA6, SAXO5, CAPS2, APBB1, C1orf167, MYO1G, MRC1, PKP2, NYNRIN, SERPINB4, ZNF445, METTL15, MSL1, REST, ZRANB3, COG7, TCF25, HDGFL2, CCDC22, SYCP2L, CCNO, CBR4, EZR, KIF26A, CP, DOCK4, KCNH8, LOC102723475, BPTF, ZFP36L2, KIAA1210, TMEM131L, MIMS2, USP13, SLC12A7, SON, PP2D1, ZCCHC2, NUTM2B, YARS1, PLD1, ABCA8, ADCK2, COL28A1, GPRIN1, ACOT8, TRIM35, TAS2R31, NSD1, PDE4DIP, ZFTA, ZNF391, SUPT20H, ANKRD12, SASS6, PRDM2, NEFL, ME1, FOXI3, NECTIN3, SFPQ, SMARCD2, CFHR2, LAMC1, TENM2, DUSP5, SLC34A2, OPA1, LPP, MEIOSIN, CCDC62, KCNA10, NCOA6, PAXIP1, SPEF2, R3HDM1, PDK4, ILDR1, IQGAP3, FMO3, RNF112, SPTBN5, PWWP3A, PIEZO2, IGDCC4, GAB1, NFE2, ST6GALNAC1, FSD2, EPHB3, MAST2, SNX8, METTL5, TG, PTPRF, CUEDC2, CNGB1, CECR2, SDC3, LRRIQ1, FZD8, LTBP3, ADH1B, CPSF6, DDN, NCBP1, SZT2, CHST14, OR2W3, SOCS5, SACK1A, CLTCL1, CC2D2A, ZSCAN20, GRIK5, OR14K1, IRS4, SLC9C2, ADARB1, TTC17, PPP6C, DRD3, CUX1, ANKRD66, RNF150, KCNIP3, EP400, OR52E4, GLB1, LHCGR, ACTR2, CCNK, TMEM184A, SYTL3, MUC12, C15orf40, MAP1A, CYP11A1, USP53, PCDHB4, RBMXL3, RYR2, VPS39, RRS1, DHX32, ARMC10, CCNI2, PKD1L3, CHADL, ZBED11, ZNF133, LDLRAD2, ERICH6, POLR3E, MAP1LC3B, SULT1B1, TET2, NAA25, PPP1R12C, FGFR3, DROSHA, MMP7, AP3D1, ITPRID2, CHRNB3, NAPG, FAT4, PROKR1, C19orf67, GIT2, MAP9, GRM3, CERS1, TRIM77, EBF4, AMT, YBX3, PCARE, ZNF337, TUBB3, ZNF519, RUNX1, SCN7A, BOK, MYH10, KIF22, NOL7, MDN1, OR6C75, EMP3, ITIH4, ALOXE3, DENND6B, IRX1, SLC16A3, HOPX, KCP, FBLN1, GPATCH8, MYCT1, TTC32, COL11A1, PRDM1, LRRC49, ANO2, TGM3, PROSER3, ZNF575, DLX3, AMOTL1, SLC6A20, ELMOD3, HPS5, MTRF1L, FOXD4L4, TMEM143, SURF1, IRS2, NTF3, TBC1D32, MCM3AP, FBLIM1, OR4Q3, FAM217B, FRMPD1, PARP12, XIRP1, MYO3A, ADCY7, VSTM2L, ZFYVE19, NUGGC, SLC25A13, MCCC2, TMIGD3, NBPF19, BATF3, DCHS2, BRINP3, PLEK, MID2, SLC9D1, C2orf80, MAK, MAP2, SPATA31G1, ING5, YWHAG, CFAP47, RETREG1, ACSBG2, SPAG8, RADX, DLL3, SBSPON, EIF2AK3, COQ6, CMPK2, ZNFX1, VEGFA, GEMIN5, AHDC1, PI4K2B, VMA22, SH3BP2, TRPM1, MXRA5, HTT, ERMAP, DGKZ, ATP2B1, PARP4, SULT4A1, NARF, GON4L, MMS22L, CKAP2, SEMA6B, TNS1, ARFGEF3, KLF18, HIP1R, ICAM1, MYO18B, CPAP, LRTM3, GINS3, SPTBN4, ZFR2, ATG2B, SMCHD1, LEPR, PPP1R13L, PDE6B, FAM184B, OR2F2, RRBP1, ETFB, PDZK1, MSX1, ERVV-2, NUDT19, CES4A, CFAP221
Column: mmc3.xlsx-STable5-Supplementary_Table_5_Mutation_Information_of_WGS

Paper: PMC9011028
